Paper: PMC8716764
Gene lists read by software from the paper's tables and supplementary files (Rummagene). Names were converted to human gene symbols, whatever the organism studied; row order is not kept.

Column: DataSheet1.docx-0-Unnamed_0
Caption: Click here for additional data file
Genes (15): SNAI2, ACVR2A, INHBB, ACVR2B, WT1, INHBA, ACTA2, TBP, ZEB2, SNAI1, ACVR1B, HPRT1, POSTN, CDH2, ZEB1
